Gene lists read by software from the paper's tables and supplementary files (Rummagene). Names were converted to human gene symbols, whatever the organism studied; row order is not kept.

Genes (5): BRAF, KRAS, NRAS, PIK3CA, UGT1A1
Column: fimmu-16-1719438.nxml-Table_1-Type_of_testing

Paper: PMC12678350
